Paper: PMC8796391 (part 4 of 5)
Gene lists read by software from the paper's tables and supplementary files (Rummagene). Names were converted to human gene symbols, whatever the organism studied; row order is not kept.

Column: 40478_2021_1306_MOESM6_ESM.xlsx-Table_S3-Unnamed_10
Genes (756): A4GALT, ABCA7, ABCC3, ABHD3, ABTB1, ACAD11, ACD, ACKR1, ACSL5, ACTN1, ACTR3, ACVRL1, ADAM17, ADAMTS15, ADAMTS17, ADAMTS9, ADAMTSL4, ADH1B, ADM, ADM2, ADORA2B, ADRA2C, AEN, AIRIM, AKIRIN2, ALDH3A2, ALOX15B, AMPD2, ANGPTL4, ANKRD13D, ANKRD22, ANKRD37, ANXA1, ANXA2, AP2A2, APC2, APOL1, APOL2, APOL4, APOL6, APOLD1, AQP9, ARC, ARHGAP39, ARHGDIA, ARHGEF3, ARID5A, ARL2BP, ARL5B, ARRDC3, ASIP, ASNS, ATF3, ATOH8, ATP10D, ATP1B3, ATP8B3, B4GALT3, B4GALT5, BACE2, BAG3, BCL10, BCL2, BCL2A1, BCL2L1, BCL3, BCL6, BCL7B, BHLHE40, BIRC2, BIRC3, BRD2, BRD4, BTBD19, BTG2, BTG3, C10orf95, C11orf96, C17orf107, C1R, C1RL, C1S, C1orf162, C2CD2, C2CD4B, C3orf52, C5AR1, C7, C9orf40, CALCOCO2, CALHM6, CALU, CASP4, CASP5, CASP7, CASTOR1, CASZ1, CCDC102A, CCDC110, CCDC120, CCDC9, CCL2, CCL20, CCNF, CCR2, CD163, CD163L1, CD2, CD300E, CD44, CD48, CD59, CD93, CDC25A, CDCP1, CDH5, CDK1, CDK2, CDKN1A, CDKN2A, CDKN2AIP, CEBPB, CEBPD, CEBPG, CEL, CELSR1, CEMIP2, CFAP251, CFAP96, CFH, CFI, CHAC1, CHAF1B, CHI3L1, CHI3L2, CHIC2, CHMP4C, CHSY1, CILP2, CISH, CKS2, CLDN5, CLEC2B, CLEC4E, CLIC2, CNIH4, COL14A1, COL4A1, COL4A2, COL5A1, COL8A1, COLGALT1, COPB2, COPE, CORO1C, CP, CPNE8, CRACR2A, CRELD1, CRELD2, CRISPLD2, CRY1, CSNK1A1, CSNK1G1, CSRNP1, CST7, CSTA, CUBN, CXCL10, CXCL2, CXCL3, CYB561D1, CYP1B1, DCAF12, DCAF4L1, DCLRE1B, DDIT4, DDX21, DDX3X, DDX41, DENND2D, DEPDC1, DEPP1, DHX32, DIAPH1, DLG5, DSE, DUSP1, DUSP4, DUSP5, DYRK3, E2F5, ECE1, EGF, EHD2, EIF2B5, EIF4EBP1, EIF5, ELF1, ELL, EMP1, EPO, EPS8L1, EPS8L2, ERCC1, ERGIC1, ERO1A, ETS2, EXT2, F11R, F13A1, FAAP20, FAM120A, FAM167B, FAM177B, FAM20A, FAM43A, FAS, FCAR, FCGR1A, FCGR2A, FEM1C, FES, FGFR1, FGR, FHL2, FKBP14, FKBP1A, FLOT2, FLT1, FLVCR2, FN1, FOSL1, FOSL2, FOXF1, FPR2, FRMD3, FRMPD3, FRRS1, FSTL3, FURIN, FYN, FZD8, GABRE, GADD45A, GADD45B, GADD45G, GALNS, GAS2L3, GBP1, GBP2, GCK, GDAP2, GDF15, GDPD5, GGT1, GJA4, GK, GMPPA, GPC1, GPR146, GPR35, GPR4, GPR82, GPR84, GPR88, GPRC5A, GPX3, GRAMD1A, GSTK1, H1-10, H2BC5, H4C8, HAMP, HAP1, HAPSTR1, HDAC7, HELZ2, HERPUD1, HEYL, HGF, HIC1, HIF1A, HILPDA, HMBOX1, HMGA1, HS3ST3B1, HSD3B7, HSP90AB1, HSP90B1, HSPA13, HSPA1A, HSPA1B, HSPA1L, HSPA4, HSPA6, HSPB1, HSPE1, HSPH1, HYOU1, ICAM1, IER2, IER3, IER5, IER5L, IFITM2, IFITM3, IFNLR1, IFRD1, IGFBP3, IGFBP4, IL15RA, IL1R1, IL1R2, IL27RA, IL32, IL4I1, IL4R, IL6, IL7, IL7R, ILK, ING1, IPO5, IRF1, IRF7, IRS2, ISG20, ITGA5, ITGB3, ITPR3, ITPRIP, JAK3, JDP2, JOSD1, JUNB, KCNE4, KCNJ8, KCTD21, KIAA0040, KIAA2012, KIF2C, KLF6, KLHL36, KYAT1, LACTB, LAMA5, LAMB1, LBHD1, LDHA, LDLR, LILRA5, LILRB3, LIMK2, LMNB1, LPL, LRG1, LRGUK, LRP10, LRP4, LRRC10B, LRRC2, LRRC25, LRRC61, LSM10, LY6G5C, LYPLA2, LYVE1, MAB21L2, MAFF, MAN1C1, MANF, MAP3K14, MAP3K6, MAPK13, MAPK4, MAPKAPK2, MATCAP2, MATN2, MBOAT7, MCL1, MED15, MEDAG, MEFV, MEIS2, MERTK, MEST, METRNL, MFAP3, MFHAS1, MICB, MIDN, MLKL, MMP25, MMP9, MMRN1, MMRN2, MOB3C, MOCOS, MPZL2, MRPL17, MRPL52, MRTFA, MS4A4A, MSX2, MT1A, MT2A, MTHFD2, MTHFS, MTMR8, MXD1, MYBPH, MYO1C, MYO1G, NDEL1, NECTIN2, NEDD9, NEK6, NEU1, NFATC1, NFATC4, NFE2L2, NFIL3, NFKB2, NFKBIA, NFKBIZ, NIM1K, NKX3-1, NLGN2, NLRC5, NNMT, NOAZFP, NOD1, NOD2, NOP16, NOS3, NPHP4, NR1D1, NRBF2, NUAK2, NUCB1, NUDT17, NUDT19, NUMBL, NUP62, NUP98, OGFR, OLAH, OLFML2B, OR7D2, OSMR, P4HA1, P4HA2, PAFAH1B3, PANX1, PAPPA, PAPSS2, PARP9, PATL1, PCDH12, PCDHB4, PCDHB7, PCK1, PCSK4, PDIA3, PDIA4, PDIA5, PDIA6, PDLIM1, PELI1, PERP, PFKFB3, PHETA1, PHF1, PIGH, PIM1, PIM2, PIM3, PIWIL4, PKD1, PKD2L1, PLA1A, PLAUR, PLEKHF2, PLIN2, PLPBP, PLSCR1, PLSCR2, PM20D2, PML, PNP, PNRC1, PODNL1, PPARG, PPBP, PPM1F, PPM1N, PPP1CC, PPP1R13L, PPP1R14B, PPP1R15A, PPP1R3B, PPP1R3D, PRICKLE3, PRMT2IP, PRPF4, PRX, PSTPIP2, PTBP1, PTGER1, PTGES3, PTGIR, PTGS2, PTP4A3, PTPN2, PTPN22, PTPN9, PTPRU, PURB, PXDC1, PYGL, RAB12, RAB20, RAB27A, RAB38, RAB39A, RAB42, RAP1B, RASD1, RASSF7, RAX, RBMS1, RBMS2, RBPMS, RCC1, RDH10, RFNG, RFTN1, RGS16, RGS2, RHPN2, RIN1, RING1, RIPK1, RIT1, RND3, RNF113A, RNF122, RNF144B, RNF4, RPA4, RPP30, RPSA, RPUSD4, RSPH9, RUNDC1, RUNX1, S100A10, S100A12, S100A3, S100A8, S100A9, S100P, S1PR3, SACK1G, SASH3, SAXO2, SBNO2, SCG2, SCO2, SDHAF3, SEC24D, SECTM1, SELENON, SELL, SEMA3F, SEMA4B, SERP1, SERPINB9, SERPING1, SERPINH1, SERTAD1, SESN2, SGMS2, SH2B2, SH3BGRL3, SH3GL1, SH3RF3, SHC1, SHFL, SHMT1, SHMT2, SIGLEC7, SIGLEC9, SIK1, SIPA1L2, SIX4, SLAMF8, SLC12A7, SLC16A4, SLC1A7, SLC25A19, SLC25A37, SLC25A39, SLC2A3, SLC2A9, SLC37A1, SLC38A10, SLC39A14, SLC3A2, SLC44A3, SLC5A6, SLC7A1, SLC7A5, SLC9B2, SLCO4A1, SLPI, SMAD1, SMAD6, SMIM24, SNRPA, SNTB2, SNX20, SOCS1, SOCS3, SOD2, SPATS2L, SPECC1L, SPOCD1, SPR, SPRED3, SPRING1, SPRY1, SPRY2, SRARP, SRGN, SRPRA, SRPX2, SSBP4, SSU72, ST14, ST3GAL1, STAT3, STC1, STC2, STEAP3, STEAP4, STK35, STK40, STN1, STOM, STPG1, STYXL1, SVIL, SWAP70, SYCP3, TAB2, TACC3, TAF7, TAGLN2, TAP1, TARS1, TBX15, TCEAL9, TCIRG1, TEAD2, TEAD4, TFE3, TFPI2, TGFBI, TGM2, THBD, THBS1, THSD4, TIMP1, TIPARP, TKT, TM4SF1, TMED5, TMEM150B, TMEM158, TMEM212, TMEM238L, TMEM254, TMEM255B, TMEM79, TMEM97, TNFAIP3, TNFRSF10A, TNFRSF10B, TNFRSF10C, TNFRSF10D, TNFRSF11B, TNFRSF12A, TNFRSF18, TNFRSF1A, TNFSF8, TNIP2, TOPORS, TPST1, TRA2B, TRAK1, TRAM2, TREM1, TRIB1, TRIM69, TRIP10, TRPC4, TSLP, TUBA1C, TUBB6, U2AF2, UBASH3B, UBC, UBE2B, UBE2D3, UBE2F, UBE2Q1, UGCG, USB1, USP10, USP15, USP39, VASN, VASP, VGLL4, VSIG2, VSIR, VWA5A, VWF, WAC, WARS1, WBP1L, WDR27, WDR76, WTAP, XBP1, XPOT, YARS1, YBX3, YIPF1, YOD1, YTHDF1, ZBTB10, ZBTB2, ZBTB21, ZC3H12A, ZFAND2A, ZFAND5, ZFYVE28, ZNF143, ZNF317, ZNF442, ZNF699, ZPR1, ZYX

Column: 40478_2021_1306_MOESM6_ESM.xlsx-Table_S3-Unnamed_11
Genes (625): AASDHPPT, ABCC11, ABCD3, ABT1, ACSL4, ACTR5, ADAMTS18, ADCY4, ADGRG2, AGBL3, AGK, AKR7A3, AKT1, ALDH6A1, ALG10, ALKBH5, ALPL, ALYREF, ANKEF1, ANPEP, ANXA4, ANXA5, ANXA7, AQP11, AQP3, ARCN1, ARHGAP42, ARIH1, ARK2N, ARL16, ARL6IP1, ARMC8, ARNT, ARPC1A, ARSB, ARSK, ATAT1, ATP2C1, AUTS2, BAAT, BAMBI, BBS10, BBS9, BCDIN3D, BORCS5, BPGM, BRI3BP, BSDC1, BTF3L4, BUD13, C1GALT1C1, C1QTNF3, C1orf174, C1orf226, C2orf76, C4orf33, C5orf15, C6orf120, CA13, CAB39, CABCOCO1, CADM4, CALM2, CAMKMT, CAPN12, CASP9, CBX7, CCDC126, CCDC24, CCDC77, CCDC90B, CCDC93, CCNB3, CCNG2, CCZ1B, CD200, CD3E, CD9, CD96, CDC42, CDC50B, CDK9, CDON, CEP20, CERS2, CFAP20, CHAD, CHAMP1, CHMP5, CHST14, CHUK, CIPC, CLCN2, CLDND1, CLEC14A, CLEC2D, CMC2, CNEP1R1, CNN3, COA5, COA7, COG6, COL9A3, COMMD2, COMT, COPB1, COPS7A, COPS7B, COQ6, COX11, CPSF7, CREG1, CRIM1, CRLS1, CRTC2, CRYL1, CSRNP2, CSTF3, CTDSP2, CTF1, CTH, CTPS2, CTU1, CUL4B, CUTC, CXXC4, CXXC5, CYBRD1, CYSTM1, DCAF1, DCBLD2, DCK, DCTN6, DCUN1D2, DDO, DERA, DERL1, DESI2, DFFB, DIMT1, DPM1, DTD1, DUSP11, DUSP7, DYM, DYNLT1, DYRK4, E2F4, E4F1, EAF2, EBPL, EEF1AKMT3, EFCAB14, EFHC1, EIF1AD, EIF2D, EIF3E, EIF4A3, ELMOD2, ELOA, ELP4, EMC2, ENO3, EPHA2, EPOR, ERI1, ERLIN1, ESRRA, EYA4, FAM131A, FAM47E, FANCI, FASTKD2, FBXL12, FBXL20, FBXL3, FBXO28, FBXO4, FBXO46, FBXO8, FBXW10, FH, FUT3, FXN, GABPA, GABPB1, GAS1, GAS6, GCH1, GEMIN2, GEMIN5, GID4, GLCE, GLE1, GLMN, GLYATL2, GNB2, GNE, GON7, GPD1L, GTF2A1, GTF2H3, GTPBP2, GTPBP6, HDAC9, HDHD5, HEG1, HIKESHI, HMCES, HMGN3, HMMR, HMSD, HNRNPF, HOXD1, HSPB7, HYKK, IARS2, ID1, IDH1, IDI1, IFIT5, IFNGR1, IFT43, ILDR2, ILF2, IMMP2L, IMPA1, INPP5E, INSYN2A, INTS14, INTS6L, IPMK, IQCC, ISCA2, ISCU, ISOC1, ITM2B, JAZF1, JKAMP, KBTBD4, KBTBD7, KCNMB3, KCTD3, KCTD5, KCTD8, KHDRBS1, KIF18A, KLF11, KLF2, KLHDC8A, KLHL13, KLHL15, KLHL20, KNL1, KRT83, L3HYPDH, LCTL, LEPROT, LGMN, LIN54, LIN9, LIPG, LLGL1, LMAN1, LRFN4, LRP11, LRP5, LRP6, LRRC37B, LRRC40, LRRC66, LRRC8A, LSM14A, LUC7L2, LUM, LYPLA1, LYPLAL1, LYSET, MAD2L1BP, MAIP1, MANBA, MAPKAPK5, MARCKSL1, MAT2B, MB21D2, MBIP, MBNL3, MCCC2, MCOLN2, MEAF6, MEAK7, MED1, MED10, MED20, MED30, METTL17, METTL3, MEX3C, MFSD2B, MGAT2, MGAT3, MGST1, MID1IP1, MIF, MKRN2, MOSPD3, MPV17L2, MRPL13, MRPL32, MRPL39, MRPS22, MSMO1, MTA1, MTAP, MTERF3, MTLN, MTRFR, MTX2, MUS81, MYCT1, MYL12B, MYO3B, NCAPG2, NCOA5, NCSTN, NDUFB3, NECAP2, NEMP1, NFYC, NKAIN2, NOMO3, NOTCH1, NOX4, NOX5, NPPC, NRAS, NSFL1C, NTNG2, NUDCD2, NUDT15, NUDT21, NUP37, OAT, OLFM4, OMD, ORC1, ORC5, OSGEPL1, OTUD1, OXSM, PABIR1, PAIP2, PALB2, PARG, PARP16, PCBP1, PCDHB3, PCDHB5, PCDHB8, PCDHGA11, PCGF1, PDCD2L, PDCL, PDE10A, PDE6A, PDE6D, PDGFB, PDGFRL, PELO, PFN1, PFN4, PGAM1, PHC3, PHF10, PHF6, PHKA2, PHYHIPL, PIGF, PIK3R4, PIP4P2, PKDCC, PLCB3, PLEKHG1, PLPPR1, PMS1, PNMA1, PODN, POLD3, POLE2, POLR2B, POLR2D, POLR2M, POLR3F, PPP1CB, PPP1R2, PPP1R3F, PPP4C, PPP4R1, PRDX3, PRELID3B, PRIM1, PRIMPOL, PRKRA, PRMT6, PRR16, PRRG2, PSD2, PSMA3, PSMA5, PSMD10, PSMG1, PTHLH, PTS, PUS1, PYCR2, QRICH1, QSOX2, RAB28, RAP1A, RAP2A, RARA, RARRES1, RB1, RBIS, RBM18, RBM34, RCC2, RCHY1, RCOR2, RDH11, RFT1, RGCC, RIDA, RIOK2, RIPPLY2, RMI1, RMP64, RNF138, RNF146, RNPEP, ROR1, RPIA, RPRD2, RRM2B, RUSC2, RUSF1, RXRG, S1PR1, SALL4, SAMD1, SAR1B, SC5D, SCAMP1, SCCPDH, SCN7A, SCNN1D, SDHB, SEC61B, SEC61G, SELENOF, SERINC2, SERTAD3, SGCB, SGCE, SGPL1, SLC17A5, SLC20A2, SLC23A2, SLC25A42, SLC25A5, SLC30A7, SLC35A1, SLC35A5, SLC35B2, SLC38A3, SLC66A3, SLC71A2, SMAGP, SMC2, SMIM13, SMIM14, SMIM15, SMPDL3A, SNRPF, SNX1, SNX14, SNX24, SOCS5, SOX18, SPATA2, SPCS2, SPRTN, SPTSSA, SRP19, SRP9, SRSF1, SSBP3, STAG2, STXBP6, SUCLG2, SUN1, SUSD6, TACR3, TAF1, TAF5L, TANK, TBC1D12, TBC1D22B, TBC1D7, TCEANC, TDP2, TDRD10, TDRD7, TEAD3, TECTA, TESK2, TFB1M, THBS3, THOC3, THOC6, THUMPD2, TICAM1, TICAM2, TM2D3, TM7SF3, TM9SF2, TMBIM6, TMEM101, TMEM128, TMEM138, TMEM14C, TMEM150A, TMEM216, TMEM218, TMEM225B, TMEM256, TMEM26, TMEM59, TMEM63B, TMEM64, TMEM71, TMSB15A, TMX3, TNFSF4, TPTE2, TRAM1, TRAPPC2B, TRIM23, TRIM33, TRIM36, TRIM45, TRIP13, TRIP4, TRMT5, TRPT1, TRUB1, TSC22D4, TSEN15, TSFM, TTC5, TTYH3, TWIST1, TWSG1, TXN, UBE2A, UBE2D1, UBE2G1, UBE2S, UBE2W, UCKL1, UMAD1, UNC50, UQCC4, URB2, UTP6, VANGL2, VEGFC, VXN, WDR26, WDR48, WDR75, WDR81, WDSUB1, WRAP73, XTBD1, YIPF7, ZBTB14, ZBTB49, ZBTB6, ZC3H7B, ZCCHC14, ZDHHC13, ZDHHC17, ZDHHC8, ZFAND3, ZFP37, ZIC1, ZIC3, ZIK1, ZNF107, ZNF140, ZNF146, ZNF17, ZNF22, ZNF222, ZNF223, ZNF227, ZNF24, ZNF260, ZNF28, ZNF282, ZNF324B, ZNF646, ZNF654, ZNF674, ZNF680, ZNF709, ZNF736, ZNF839, ZNF850, ZNRF2, ZNRF3, ZSCAN9, ZSWIM5, ZXDB

Column: 40478_2021_1306_MOESM6_ESM.xlsx-Table_S3-Unnamed_12
Genes (1065): AAR2, AASDH, AASS, ABCA5, ABCB10, ABHD17A, ABHD17B, ABHD18, ABHD5, ABHD6, ABL1, ACAD8, ACADSB, ACER3, ACOX3, ACP7, ACSL1, ACTMAP, ACTN4, ACYP1, ADAM15, ADAMTS14, ADAMTS4, ADARB2, ADCK1, ADCK2, ADCY3, ADGRE5, ADIPOR1, ADIPOR2, ADNP2, ADSS2, AFMID, AGFG1, AGMO, AGPAT4, AGPS, AKIRIN1, AKR1A1, ALCAM, ALDH16A1, ALG5, AMBRA1, AMD1, AMER2, AMFR, AMOTL2, ANK3, ANKRD13A, ANKRD28, ANKRD39, ANKRD65, ANKS1B, AP1G1, APBB2, API5, APLP1, APPBP2, ARAP1, ARFIP1, ARHGAP33, ARHGEF18, ARHGEF2, ARSA, ARSI, ART3, ASCC1, ASPRV1, ASTE1, ATAD3A, ATF6, ATG4C, ATIC, ATP10B, ATP1B1, ATP6V0A2, ATP7A, ATP8A1, ATRN, AZIN2, B3GAT1, B4GALNT4, BACE1, BACH2, BBS2, BCAR1, BCOR, BDKRB1, BET1L, BICRAL, BIN1, BKGD, BLOC1S4, BMI1, BMP8B, BNIP1, BNIP3L, BOK, BPNT1, BPNT2, BRMS1, BRPF1, BTBD16, BTBD3, BUB1, BUB3, C15orf40, C18orf54, C19orf81, C1GALT1, C1orf159, C20orf202, C21orf58, C21orf91, C4orf46, C5orf24, C9orf72, CA14, CA2, CAPN13, CAPN3, CAPZA1, CARF, CARHSP1, CARNS1, CASD1, CBR1, CBR4, CCDC122, CCDC17, CCDC183, CCDC22, CCDC71L, CCN5, CCNL1, CCZ1, CD46, CD55, CDC20, CDC42EP1, CDC42EP2, CDCA8, CDH1, CDK17, CDK5RAP1, CDK5RAP3, CDKN1B, CDKN1C, CDKN2C, CDNF, CDPF1, CELA2A, CENPN, CEP72, CFAP298, CFL2, CHADL, CHKA, CHMP7, CHODL, CHRAC1, CHTOP, CLCA2, CLCN4, CLCN7, CLDN11, CLIC4, CLN8, CNDP1, CNDP2, CNNM4, CNOT9, CNP, CNPY2, CNTN2, COA4, COG5, COL16A1, COL18A1, COL4A5, COL9A2, COPS2, COQ5, CORO2B, CORO7, COX18, CPA2, CPB1, CPD, CPEB2, CPM, CPPED1, CREBZF, CSF1, CSRP1, CSTF2T, CTDP1, CTNS, CTTN, CTU2, CUEDC1, CXADR, CYB561D2, CYB5R2, CYP27A1, CYP2R1, CYTH1, CZIB, DCAF10, DCAF8, DCUN1D3, DDHD1, DDX18, DEGS1, DEPTOR, DHCR7, DHODH, DHX30, DIPK1A, DIPK2A, DLC1, DLG2, DLL1, DMRT2, DMRTA2, DNM2, DOLPP1, DOP1A, DORIP1, DPH2, DPH6, DPH7, DPY19L4, DPYSL5, DRD4, DTX3, DTYMK, DUOX1, DUSP10, DUSP12, DUSP22, DVL3, ECHDC1, EDA, EDEM1, EDIL3, EEIG1, EEPD1, EFS, EHD1, EIF2AK3, EIF2B1, EIF5A, ELAPOR2, ELAVL1, ELAVL3, ELMO2, ELOVL1, ELOVL5, ELOVL6, ELOVL7, EML2, EN2, ENDOD1, ENPP2, ENPP4, ENPP6, ENTR1, EOLA1, EPHB2, ERAP1, ERCC3, ERLEC1, ERMARD, ERMP1, ETFBKMT, ETNK1, EVI2A, EVI5L, EXOC7, EXOSC8, EYA3, FA2H, FAABTP, FAAH, FAM107B, FAM124A, FAM131B, FAM174B, FAM178B, FAM222A, FAM234A, FAM24B, FAM3A, FAM53A, FAM53B, FANCD2, FANCL, FAR1, FAT4, FAXDC2, FBRS, FBXL4, FBXL5, FBXO21, FBXO25, FBXO3, FBXO33, FBXO48, FBXO7, FCRLB, FCSK, FECH, FEM1A, FEZ2, FHIP1B, FIGNL1, FNIP2, FNTA, FOLH1, FOXK1, FOXN2, FPGS, FRK, FRMD5, FRMD8, FRYL, FSCN1, FTCD, FTCDNL1, FUBP3, FUZ, G2E3, GAL3ST1, GALNT12, GALNT6, GAMT, GAREM1, GARRE1, GATM, GCA, GCLC, GDE1, GEMIN8, GEN1, GINM1, GIPC1, GJC2, GMEB2, GNB1L, GNPAT, GOLGA7, GORASP2, GPR107, GPR180, GPR37, GPR62, GPRC5B, GREM1, GRID1, GRM3, GSN, GTF3C5, GTPBP1, GUSB, GXYLT2, H2AJ, H3-3B, HACD1, HAPLN2, HBEGF, HDAC11, HEATR6, HECW2, HEXA, HGS, HHIP, HIF1AN, HMBS, HNRNPL, HNRNPU, HPF1, HPN, HPS4, HR, HS3ST5, HSD17B13, HSD17B3, HSPA2, HTRA2, HYCC1, IAH1, IFT20, IFT80, IGF2R, IGSF8, IGSF9, INCA1, INF2, INPP1, INSIG1, INSM1, INTS11, INTS15, IPO13, IPPK, ITGA2, ITGB8, JAM3, JPT2, JUND, JUP, KANSL2, KBTBD2, KBTBD6, KCNJ10, KCTD7, KIAA0930, KIAA1755, KIAA2013, KICS2, KLF13, KLHDC1, KLHL28, KLHL32, KLHL42, KLHL9, KLK6, KSR1, KYAT3, LAMP1, LAMP2, LANCL1, LARP4B, LBR, LCORL, LDB3, LDHD, LDLRAD4, LDLRAP1, LEMD2, LGI3, LGR5, LIPA, LIPE, LITAF, LMBRD1, LMTK1, LONRF1, LOXL2, LPCAT3, LPGAT1, LRATD2, LRPPRC, LRRC41, LRRC4B, LRRC8B, LRRC8C, LRRC8D, LSS, LTB4R, LTN1, LURAP1, LURAP1L, LYPD3, LZTS2, MACC1, MAG, MAGT1, MAL, MALSU1, MAN2A2, MAP3K7, MAP6D1, MAPK6, MAPK7, MAPK8IP1, MAPRE2, MARS2, MATN1, MAU2, MBD1, MBNL2, MBOAT1, MBTPS2, MCAM, MCRS1, MED14, MED23, MED8, MET, METTL14, METTL22, MFN1, MFSD6, MFSD8, MIPEP, MISO1, MISP3, MITD1, MKS1, MMAB, MMADHC, MOB3B, MOSPD2, MPP3, MPPE1, MRPL22, MRPL42, MRPL48, MTDH, MTFR1, MTMR10, MTMR2, MTMR6, MTMR7, MTSS1, MTUS1, MVB12B, MVK, MYADM, MYCN, MYLIP, MYO1E, MYRF, NCAPD2, NCKIPSD, NCLN, NDC1, NDE1, NDRG1, NDUFA10, NECAB1, NECTIN1, NELFCD, NEO1, NEURL1B, NFE2L3, NHLRC3, NINJ2, NIPAL4, NIT1, NKX2-2, NME3, NMRAL1, NOL11, NOVA1, NOXRED1, NPC1, NPHS1, NPIPA1, NPIPB15, NPLOC4, NR2C1, NSMCE2, NSMCE3, NSMCE4A, NSUN2, NSUN3, NUDT12, NUDT13, NUP107, NUP133, NUP188, NUP210, NUP35, NUP85, OGFOD3, OLIG2, OMG, OR9A2, ORMDL1, OSBP2, OSBPL5, OSBPL7, OVGP1, PABPN1, PACC1, PAFAH1B1, PAFAH2, PAIP1, PAN3, PAPSS1, PAQR4, PAQR8, PARS2, PATZ1, PBX3, PCBP2, PCBP4, PCCB, PCDHA2, PCDHB14, PCDHB15, PCDHB2, PCIF1, PCYT2, PDCD10, PDCD6IP, PDGFA, PDHB, PDIA2, PDPR, PEX16, PEX5L, PFKL, PGS1, PHC2, PHF5A, PHF8, PHLDA3, PI4KB, PIAS4, PICALM, PIDD1, PIGA, PIGK, PIGO, PIK3C2B, PIP4K2A, PISD, PLAAT3, PLAC8L1, PLAG1, PLBD2, PLCH2, PLEKHG3, PLEKHG4, PLIN3, PLLP, PLP1, PMF1, PMP22, POC1A, POC1B, POC5, POLA2, POLD1, POLK, POLR2A, POLR2F, POLRMT, POMGNT1, POPDC1, POU2AF1, POU3F1, POU3F3, PPA2, PPCDC, PPIB, PPM1B, PPM1H, PPP1R16B, PPP2R2A, PPP6R3, PRCD, PREX1, PRIMA1, PRKAA1, PRKAB1, PRKCQ, PRNP, PROM2, PRPSAP2, PRR18, PRR4, PRR5L, PRRC1, PRRG1, PRUNE1, PSEN1, PSMC4, PSMC6, PSMD11, PSMD5, PTBP2, PTCH2, PTDSS2, PTGDS, PTGER4, PTPDC1, PTPRD, PTPRF, PTPRH, PUM2, PYROXD1, QKI, RAB11B, RAB21, RAB2B, RAB4B, RABIF, RAD54L, RADX, RALGAPB, RALGDS, RALGPS1, RANBP10, RAP1GDS1, RAPGEF5, RASAL1, RBM22, RBM26, RBM42, RBM45, RBM4B, RBPJ, RECK, REEP3, RELCH, RER1, RETREG1, RFFL, RFWD3, RGS3, RHBDL2, RHOG, RHOT2, RHOU, RMND5A, RNF103, RNF125, RNF126, RNF13, RNF144A, RNF170, RNF185, RNF220, RNF26, RP2, RPAIN, RPL7, RPS6KA5, RPS6KB2, RSBN1, RSRP1, RTKN, RTN4IP1, RUFY3, S1PR5, SALL1, SAMD13, SAMD4B, SCAP, SCARB2, SCD5, SCML1, SCPEP1, SDF2, SDF4, SDHA, SDHAF1, SEC14L1, SEC23B, SEC61A2, SEH1L, SEL1L, SELENOI, SEMA3B, SEMA3C, SEMA4C, SEMA4D, SEMA6A, SEMA7A, SERAC1, SERPINF2, SERTAD2, SETD4, SF1, SF3B4, SFR1, SFRP1, SFT2D1, SFTPC, SGCD, SGK2, SGPP1, SGTA, SH2B1, SH3BP4, SH3BP5, SH3GLB2, SH3PXD2B, SHB, SHISA2, SHISA3, SHISA7, SHKBP1, SHLD1, SIAH1, SIDT2, SIGIRR, SIRT2, SKIC8, SKP2, SLAIN1, SLC10A3, SLC11A2, SLC12A2, SLC12A9, SLC13A3, SLC16A8, SLC22A15, SLC22A23, SLC24A2, SLC25A29, SLC25A36, SLC25A44, SLC26A9, SLC2A4RG, SLC30A6, SLC35B3, SLC35D2, SLC35F6, SLC35H1, SLC38A12, SLC39A13, SLC39A6, SLC45A3, SLC46A3, SLC48A1, SLC5A11, SLC6A15, SLC6A6, SLC71A1, SLF2, SLFN5, SMAD4, SMAD7, SMARCAD1, SMIM5, SMPD4, SNX17, SORCS2, SORT1, SOWAHA, SOX10, SOX8, SP7, SPAST, SPESP1, SPIN4, SPNS2, SPOCK3, SPTLC2, SQLE, SRD5A3, SRP54, SRSF6, SS18L1, ST3GAL4, STAM, STEAP1B, STK25, STMN4, STRADB, STRN, STT3A, STT3B, STX16, SUCLG1, SUCO, SUN2, SUPT20H, SUV39H1, SVEP1, SVOPL, SYNGR2, SYNJ2, SYT11, SYT9, SYVN1, TAB1, TACSTD2, TAF11, TAFA4, TALDO1, TAS2R14, TATDN3, TBC1D15, TBC1D2, TBCB, TBCC, TBL1XR1, TCF4, TDG, TECPR2, TENT2, TEX264, TEX30, TF, TGFA, THAP3, THAP5, THBS2, TIA1, TJAP1, TLE4, TLL2, TLNRD1, TM2D1, TMC6, TMCC2, TMCC3, TMEFF2, TMEM106B, TMEM117, TMEM123, TMEM125, TMEM144, TMEM151A, TMEM167B, TMEM175, TMEM18, TMEM184B, TMEM209, TMEM214, TMEM229A, TMEM235, TMEM244, TMEM259, TMEM273, TMEM33, TMEM38B, TMEM39A, TMEM39B, TMEM41B, TMEM50A, TMEM69, TMEM80, TMEM87A, TMEM87B, TMEM94, TMEM98, TMTC2, TMTC4, TNFAIP6, TNFSF9, TNNI3K, TOM1L2, TP53TG5, TPRN, TRAF4, TRAM1L1, TRAPPC10, TRAPPC13, TRAPPC6A, TRIM28, TRIM59, TRIM62, TRIT1, TRMT1L, TRMU, TRPC4AP, TRPM6, TSEN54, TSG101, TSPAN1, TSPAN15, TSPAN31, TSSK3, TSTD2, TTC14, TTC32, TTLL4, TTYH2, TUBGCP2, TUBGCP3, UBA2, UBA3, UBIAD1, UBL3, UCK2, UEVLD, UFD1, UFL1, UGT8, ULK2, UNC5B, UNC5C, UNC5CL, UNK, USP13, USP30, USP37, USP38, UVRAG, VAPA, VAX1, VCPKMT, VEZF1, VKORC1, VPS11, VPS18, VPS33A, VPS37A, VPS4B, VPS72, VSTM2B, VWA1, WASHC1, WDFY1, WDR18, WDR25, WDR5, WDR55, WDR5B, WDR90, WIPF1, WNT9A, XKR8, XPO6, YARS2, YEATS2, YIF1A, YIPF4, YIPF6, YRDC, ZBED3, ZBTB3, ZBTB44, ZBTB5, ZCCHC4, ZDHHC14, ZDHHC9, ZFPL1, ZNF100, ZNF133, ZNF174, ZNF189, ZNF195, ZNF212, ZNF226, ZNF251, ZNF253, ZNF276, ZNF300, ZNF345, ZNF365, ZNF420, ZNF436, ZNF446, ZNF45, ZNF514, ZNF529, ZNF536, ZNF548, ZNF550, ZNF555, ZNF558, ZNF576, ZNF582, ZNF596, ZNF624, ZNF639, ZNF655, ZNF682, ZNF708, ZNF738, ZNF747, ZNF76, ZNF772, ZNF836, ZNF92, ZSCAN25

Column: 40478_2021_1306_MOESM6_ESM.xlsx-Table_S3-Unnamed_13
Genes (363): AARS2, ABCA2, ABCB8, ACAD10, ACSF3, ACVR2B, AFF4, AGAP1, AKAP6, AKAP8L, ANKRD13C, ANKRD36, ANKRD36B, ANKRD36C, ANKRD44, ANKS1A, ANKS6, ANKZF1, AOPEP, AP2A1, AP4B1, AP4S1, AP5B1, ARAP2, ARHGAP17, ARHGAP21, ARHGEF1, ARHGEF10, ARID1A, ARIH2, ARL10, ARMC1, ASPA, ATAD2B, ATAD3C, ATF6B, ATG12, ATXN2L, ATXN3, BBS7, BCAS3, BIRC6, BLTP1, BRCA1, BRF1, BRSK1, BTAF1, BTBD7, C1orf35, C3orf62, C9orf85, CATSPER2, CATSPERG, CAVIN4, CCDC142, CCDC150, CCDC159, CCDC88A, CCP110, CDC42BPA, CDK13, CDK18, CENATAC, CENPC, CEP85L, CEP95, CHD1, CHFR, CHMP4A, CINP, CLASRP, CLIP4, CLK3, CNOT10, CPEB1, CPNE2, CRYZL1, CSAD, CTIF, DBF4B, DDI2, DDX39B, DDX5, DDX51, DDX56, DDX6, DENND11, DFFA, DHTKD1, DIP2A, DLG1, DMXL1, DNM3, DNMT3A, DOCK3, DOT1L, DPYD, EGFL8, EIF2B4, ELF2, ELK4, ELMOD3, ENOSF1, ENOX1, EP300, EPS15, EWSR1, EXOG, EXOSC2, EZH1, FAF1, FAHD2A, FAM13B, FAM161A, FAM193B, FAN1, FARP2, FBXO42, FHIP2B, FNBP4, FRMD4B, FUT8, GABPB2, GAK, GANC, GNL3L, GPS2, GREB1L, GTPBP10, HARBI1, HAUS6, HDAC5, HDAC6, HECTD4, HELZ, HERC1, HERPUD2, HHATL, HIP1R, HNRNPA3, HOOK3, IBA57, IGHMBP2, IL18BP, INIP, INO80B, INO80E, INTS3, IRF3, ITCH, KANSL1L, KCNH8, KDM2A, KIAA0232, KIF1B, KIZ, KRI1, L3MBTL1, LACC1, LIPT1, LONP2, LRRFIP2, LUC7L, MAP2K7, MAPKBP1, MARK3, MATCAP1, MAVS, MBTD1, MED13, MIB2, MICAL3, MIMS1, MLLT10, MOG, MSANTD2, MTCL2, MTG2, MYO18A, MYO6, MYSM1, N4BP2L2, NBEAL1, NCAM2, NCBP3, NCKAP5, NEK3, NFATC2IP, NKTR, NOP58, NPHP3, NPIPB5, NR2C2, NSD3, NUMA1, NUP160, NUP214, OGA, OSBPL9, P2RX7, PAAF1, PALS1, PAN2, PAXBP1, PAXIP1, PCF11, PCSK7, PDE1C, PEAK1, PHACTR4, PHF2, PHF20L1, PHIP, PHYKPL, PIEZO2, PIKFYVE, PKD2, PLCD4, PLCL1, PLEKHH1, PMM2, POLL, PPFIBP2, PPP1R15B, PPP2R3A, PRKCSH, PRPF3, PRPSAP1, PRR14L, PRRC2A, PTK2, PUM1, PXK, PYGB, RAB3GAP2, RAD52, RAD54L2, RAF1, RAPGEF6, RAVER1, RBBP4, RBBP6, RBM33, RBM6, RCE1, RECQL5, REV1, RFTN2, RNF111, RNF216, RNPC3, ROBO1, RPAP2, RPS3A, RRP1, SART3, SENP5, SERINC5, SETX, SFSWAP, SH3YL1, SHPRH, SLC25A27, SMCHD1, SMG1, SMG5, SMURF1, SMYD4, SPG11, SPNS1, SRPK3, STRADA, STRN4, SULT1A3, SYNE3, SZT2, TAOK1, TASOR, TASOR2, TBC1D10B, TCF20, TECR, THOC1, THOC5, TLK2, TMEM161B, TMEM245, TMF1, TNRC6A, TNRC6B, TOR1AIP1, TPCN1, TRAF1, TRIM52, TRIM65, TRMT10B, TSLIG3C, TTF2, TXNL4B, UBE2I, UBE4B, UBR1, UBR2, UBR4, UBR5, UNC13D, USP24, USP36, USP42, USP54, UVSSA, VHL, VPS13B, VPS13C, WDFY3, WDR13, WDR44, WWP1, XIAP, XPNPEP3, XRN1, YJEFN3, ZBED6, ZBTB1, ZBTB20, ZBTB35, ZDHHC11B, ZFHX4, ZFP82, ZGRF1, ZNF141, ZNF169, ZNF224, ZNF235, ZNF280D, ZNF292, ZNF318, ZNF331, ZNF37A, ZNF397, ZNF426, ZNF430, ZNF431, ZNF471, ZNF483, ZNF500, ZNF562, ZNF587, ZNF587B, ZNF589, ZNF611, ZNF621, ZNF626, ZNF667, ZNF701, ZNF704, ZNF713, ZNF717, ZNF737, ZNF791, ZNF808, ZNF83, ZZEF1

Column: 40478_2021_1306_MOESM6_ESM.xlsx-Table_S3-Unnamed_14
Genes (397): ABCC5, ABCD4, ABHD13, ACTR3C, ADAM8, ADAMTS1, ADAMTS2, ADCY5, ADGRE2, AGAP3, AHCTF1, AHSA1, AKT1S1, ALG2, AMER1, ANGPT2, ANKRD10, ANKRD52, ANKRD54, AOC2, ARMH3, ARTN, ATF7, ATG2B, ATG7, ATL3, ATXN1, ATXN7, AURKC, AZGP1, B3GAT3, BAG2, BAHD1, BANP, BCL2L11, BDKRB2, BET1, BMP1, BNIPL, BZW2, C1orf52, C2orf42, C3orf38, C9orf153, CACFD1, CAND2, CAPN15, CASP2, CBFB, CBX4, CCDC117, CCNP, CD164, CDA, CDC25B, CDK10, CDS2, CELSR2, CELSR3, CERS4, CFLAR, CGGBP1, CHERP, CHORDC1, CHRNE, CHST3, CIC, CLDN15, CLEC1A, CLK1, CNN2, CNOT6L, COX19, CPA4, CPNE1, CPQ, CTBS, CTPS1, CUL4A, CXCL1, CYBC1, DDIT3, DEDD2, DEF8, DENND4B, DEPDC1B, DIPK2B, DLST, DPF2, DSTYK, DUSP3, DYRK1A, EARS2, EBLN2, EDEM3, EGLN2, EID2B, ELL2, ENGASE, ENTPD4, ENTREP3, ERRFI1, EVA1C, FADS3, FAM220A, FAM228A, FAM91A1, FEM1B, FGF22, FHDC1, FIGN, FKBP4, FKBP5, FOXJ3, FOXK2, FOXO1, FOXP1, FUBP1, FZD5, G3BP1, GCN1, GDPD3, GIT1, GLUL, GNRH1, GPAT2, GPAT4, GRB10, GTF3C2, GTF3C4, H2AC6, H2AX, H2BC11, HBP1, HDAC4, HIC2, HMG20B, HSD17B6, HSPG2, IFFO2, IFRD2, IFT122, IGFL4, IKZF2, IKZF5, IL18R1, IL33R, INPP5K, INSIG2, INTS10, IP6K1, IP6K3, IRF2BP2, ITGA10, ITGB1BP1, ITPKC, IVNS1ABP, JAGN1, JMJD6, KAT2A, KAT8, KCNK12, KCNMB4, KCTD6, KHDC3L, KIF14, KIF19, KLF15, KLF9, KLHDC2, KLHL17, KLHL21, KLRG1, LARP4, LATS2, LGALS8, LGR4, LRRC14, LRRC32, LRRC58, LSM12, LSMEM2, LTA, LY6G5B, LYSMD3, M6PR, MAFG, MAP1S, MAP2K2, MAP2K3, MAP3K2, MAPK1IP1L, MATN3, MBNL1, MFAP3L, MICALL2, MID2, MIER2, MIER3, MKNK2, MKRN1, MMS19, MOB2, MPLKIP, MPST, MPZL3, MRGBP, MRPL38, MTMR11, MTMR4, MXI1, MYL11, NCAM1, NCOA7, NEK9, NFAT5, NGFR, NHSL3, NOP2, NPTX2, NUDCD1, NUFIP2, NUP153, NUS1, OGT, OR7C1, OSTM1, PAPOLA, PAPOLG, PARD6B, PCDH1, PCDHB9, PCED1A, PDE10A, PDE7A, PDK1, PDK4, PDS5A, PDSS2, PER1, PEX6, PGAP1, PGM3, PHF19, PI15, PIGV, PIP5K1A, PLCG1, PLEKHF1, PLEKHM1, PLK1, PLOD1, PLOD3, PLXND1, POFUT4, POMK, POPDC3, PPM1D, PPP1R8, PPP2R1B, PPP3CC, PRDM11, PRKAR2A, PRKX, PROX1, PTOV1, PWWP3B, R3HDM4, RAB10, RAB30, RAB33B, RAI1, RANBP6, RBM7, RELN, RELT, RENBP, REXO2, RFC4, RFX7, RGL1, RHOA, RLF, RMC1, RNF130, RNF149, RNF227, RNF44, RNFT1, SASH1, SCAMP3, SCARB1, SCARF2, SDF2L1, SDR42E2, SEC24B, SELENOH, SENP3, SERHL2, SESN1, SETMAR, SFXN3, SGIP1, SHQ1, SIAH2, SIK2, SLC20A1, SLC26A11, SLC33A1, SLC35E2B, SLC38A2, SMCO2, SMG7, SMNDC1, SPACDR, SPINDOC, SPOCK1, SPSB1, SRM, SRPRB, SRSF7, SS18L2, SSBP2, SSH2, STARD10, STARD3, STAT2, STX5, TACC1, TAPT1, TCAF2, TCAP, TENT4A, TENT4B, TFAP4, THAP2, TM9SF4, TMCC1, TMEM120B, TMEM140, TMEM43, TMEM81, TMPO, TNPO3, TOB2, TRABD, TRIM27, TRPV4, TSC22D2, TSPAN19, TULP3, TYK2, UBA1, UBALD2, UBE2G2, UBE2J2, UBE4A, UBOX5, UHRF2, USP21, VAMP2, VMP1, VPREB3, WDR36, WNT5B, WRNIP1, YPEL4, YTHDF2, YY1AP1, ZBTB16, ZBTB17, ZBTB43, ZDHHC18, ZDHHC5, ZER1, ZFP1, ZMPSTE24, ZNF12, ZNF121, ZNF132, ZNF175, ZNF202, ZNF32, ZNF367, ZNF473, ZNF513, ZNF525, ZNF540, ZNF561, ZNF585A, ZNF615, ZNF652, ZNF672, ZNF761, ZNF780A, ZSCAN18, ZXDA
